Paper: PMC12604972
Source: Rummagene, which extracts columns of genes from supplementary tables. Genes are given as human symbols even where the study used another organism, and not in the table's order.

Column: mmc2.xlsx-subclone_sciClone_GSE9891-gene
Genes (157): GBX1 LUM C3 DRAM1 COL1A2 NR3C1 FRMD6 PLS3 GYPB ATP10D ZNF316 COL1A1 MORC3 CYFIP1 PRKD1 IFITM1 MFRP IFITM2 ZBTB7B MAPK8IP2 CFAP410 COL5A2 BAG3 FN1 CATSPERH FNDC1 JSRP1 ZNF771 FILIP1L MXRA5 PERM1 SPRN GAST FGF5 PKD2 SAMD14 SULF1 EOGT SPTBN4 COL15A1 FAP ARMCX3 CEND1 UBE2Q2 SGPP1 TRIM22 CNRIP1 CCDC13 PDCD1 HLA-B CFHR1 SUN5 OR2H2 CCN2 DSE LTBP2 SEC23A OVOL3 RARRES2 COL6A3 N4BP2L2 MICU2 RASSF2 LRFN2 SNAI2 SLC12A4 SLC22A14 TGFB1I1 DSP GRK1 CLMP CABP4 DNAJB14 LEPROT RAB31 MFSD1 GJA1 GOLGA8N SLC5A8 GLP1R RGS6 ACSL1 GJC2 AVPR1B TSSK6 LY96 NNMT SERINC1 CORO1C UBB KCNK16 GATA1 SERPINF1 VIM TBX10 FAAP20 EVI2A INHBA KCNK4 NTAN1 GSK3A VCAM1 TIMP2 AEBP1 FBN1 COL3A1 ARVCF TMTC3 SLC22A7 ISLR DCN IFI16 LYSMD3 RNF20 LGALS1 ART1 VCAN IGFBP4 COL5A1 AMZ1 GRK2 PPP1R18 H1-7 NCR2 LHX5 PALLD CHRNA4 DPYD THBS2 ESPNL POSTN MYL10 SPATA3 CARMIL3 MAP3K10 ST3GAL3 DYNLT3 C1R CNIH2 MARCKS CTHRC1 SPARC CHRNB2 PYCARD SH2B3 HLA-C UPB1 BARHL1 TMEM200A EPS8 LHFPL6 MT-ND2 EFEMP1 IL27 CYB5R4 SH2D6 IL13

Column: mmc3.xlsx-subclone_sciClone_GSE21422-gene
Genes (271): GPRC5C PPIA SH3KBP1 OAF PEAR1 MRM2 AXIN2 FAM209B PLEKHM3 ZNF677 JAM2 SKI EPCAM ARHGAP27 CLDN11 MYO1G RTP1 BSPRY KRT19 SCN4B TES GNGT2 FOLR2 CIZ1 CCDC126 CRYBB3 PTPRK RBP7 CRYAB DSC2 APOL2 MCUB CFD ABRACL RTL6 CHRDL1 FATE1 IL17C OAT ZNFX1 LHB NFIX SUGP2 TMC4 INPP1 PDCD1 IL21R BCLAF3 PDE7B SLC25A19 MICU3 PPP1R13L ADRA2B R3HDM4 NDN ANXA3 CACNB1 OPTC AP5Z1 A2M CTLA4 IL33 ITGA2 ZBTB16 NDOR1 CARD8 VAMP8 PRTFDC1 CLK3 VTCN1 PPIL4 CXCL12 ZBTB4 GREM1 CAV1 SMAD1 TRIM56 TESPA1 SPARCL1 SRPX NLRP14 CCNF ARF4 LRRN1 MB21D2 IQCF5 SAMSN1 TTC23L ZNF550 PROM1 SASH1 SLC9A6 LDB2 TRIM69 LPL MRC1 RIMBP3 SH2D2A CYP2U1 FAM13C ST3GAL6 TMEM106B RGL1 PTK2B FAT1 MVK MRPL41 NTRK2 NEUROD4 DPYD IQCF3 PLIN3 TGFBR3 AGER WDR62 SOX9 RUNX1T1 CTSH IL23A ZNF121 LILRB3 MRGPRF TWSG1 MEOX1 TEX11 OGN ELAVL3 DNAI1 ALDH1A1 JMJD6 RCN1 TAGAP PHLDA2 BEND4 ENPP2 GGTA1 SPINT2 ITGB6 ZFP36L1 ACRBP ZFHX4 ADD3 MAGT1 ZUP1 ATG14 SPRN ZNF431 ACAP1 ZFP2 CDC42EP1 STAP2 SPART GALNT9 BEND5 ZC3H12C GLP1R STAT4 EFNA4 ATP1A1 B4GALNT4 G0S2 GIMAP4 PROS1 CD200 TMEM170A SH3BP4 BID RASSF1 RPL17 ADGRA2 SEMA7A KRT7 DOCK5 OSBPL7 EPHA10 FAM217B CEP170B BNIP1 NIN MSN CREBRF ZNF184 APP METTL8 MOCS3 NCF1 CLIC5 BANP EFHD1 STX12 FAM163A ZNF35 TSHZ2 ZNF506 CYB5D2 TFR2 CD24 TAX1BP1 PKN3 ZNF451 CFL2 GIMAP6 PIK3R5 LAP3 ITFG1 BTN3A1 SLC9A2 ZNF681 CD36 TFAP2B GDAP1L1 TNFRSF9 RGCC PLCB4 HOMER1 STARD3NL ABCA6 LNPK ACSL4 RAB25 ZNF80 LILRA1 DENND2C ZCCHC24 LIME1 IL12RB1 TMEM175 KDM2B MED12L NR3C1 SYNCRIP DSP ERBB3 DOCK2 IFNGR2 FAM221A ST8SIA5 PCGF5 CXCL9 JADE2 ADH1C CRYGN RNF149 TC2N IDNK ZNF700 PTPN7 TDRD3 OSTC DAZAP1 MEX3D TSPAN32 ITGB7 HEPH C8orf88 SLC22A1 STX2 GNB1L ENPP5 EFS AKAP12 E2F3 MAB21L1 HROB BBS12 ZNF100 FABP4 KCTD12 DLL1 PLIN1 NOTCH3

Column: mmc4.xlsx-subclone_sciClone_GSE31519-gene
Genes (187): C2orf68 FIBP KLHL20 RFPL3 NCR2 MAP3K6 GPR31 NPAT TXLNA CYBC1 SLC66A2 CUL7 OR2W1 ERCC5 SMIM8 TRAP1 AP2S1 NPAP1 MRPL19 ARHGEF9 SLC25A31 ATG7 ABCC2 CORO7 SCAMP3 TM6SF1 ZBED8 POLDIP2 PMM1 AMN BRPF1 CACNA1H UQCRFS1 ZSCAN16 AGFG1 DHPS RNF187 EML3 NAA35 CER1 MAFF OR10H3 MAN1B1 ZNF8 ESS2 ALDOA NOD2 ANAPC15 MYO15A GSTA1 MECR TBC1D17 AANAT DISC1 CLK2 PRDX6 TUBA1B PTPN7 GNPTAB RUSC1 PDSS2 DMC1 SLC19A1 RHBDF2 NIT2 ATP6V1F KEAP1 PSMC1 ADAMTS9 RPL23A AMBRA1 MCOLN1 IVL TAF12 RBM15B LRP5 GPALPP1 ACTL7B FOXE1 HAMP B4GALT7 IFIT5 LYPLA2 HLA-A FKBP2 CSH2 C19orf53 TMEM47 GARS1 H2AZ2 S1PR2 RASA2 CBLL1 CD180 DSPP EPPIN NUMB SIPA1 HCRTR1 C11orf71 ZNF747 SRP14 SLC12A3 SH3GL3 POLR2I INPP5E TMEM160 PAGR1 TASP1 ASTE1 TM4SF5 PRPF31 ATP5F1A JAK2 ADRM1 TMEM161A ARIH1 NDST3 MRPL44 COMMD9 AHSA1 GNA11 SDHAF3 MFHAS1 TOMM34 SDHAF1 OVOL3 EXOSC10 URGCP SRSF10 YIPF4 DENND4A THRB ENTPD4 PIBF1 CDC37 NDUFV1 CFL1 RNF167 CTSS EGFR NMUR1 DDX49 SMAD4 POLI KLRB1 ATP4A NDUFV2 FASTKD5 MALT1 ADTRP CYLC2 HDHD3 BTNL3 NT5DC3 DNAAF1 CEP104 AMOT DYNLT1 KCNQ4 TMEM184B PPY SLX1B MORF4L2 PRDX1 ZNF304 DPY19L1 TIMM8B STAU1 GPN2 MCM3AP CYP11B1 KCNJ9 ATG10 CNTRL NUP62 VAPA TEX11 PEX19 SULT1C4 PGAM1 ZC3H7B TMEM183A MMP24 TDRKH RPS21 MYOZ2

Column: mmc5.xlsx-subclone_sciClone_GSE171415-gene
Genes (176): SLC46A1 PEX10 TRAPPC1 DEGS2 DCAF1 CAPZB FAU EMC7 PLEKHA2 LPCAT3 CNNM2 NMT2 BRD4 BACE1 PINK1 MTMR10 TLCD3A FCF1 MORF4L1 UBXN11 TMEM11 FAM161B NUDT9 ALG11 MGST3 DPF2 ZACN CDKN1B KCNIP4 DALRD3 DDX24 SLC35E4 B3GNT4 DCTN3 RPS23 MTLN CCNK HNRNPA1L2 MAP2K7 SNX16 SRSF9 CNP PFDN5 PPP1R10 TAF10 WDR55 LAPTM4A SUFU FUS UBL5 SLC7A6 HNRNPA1L3 AK5 MTRFR SFT2D1 SETD6 AKIRIN2 WTAP MRPL53 HSD17B1 C19orf44 DNAJB14 H4C16 MT-ND6 H4C8 RPL21 CDK11B NFIC DNAJB7 RMDN3 BCL2L2 HMGB1 HNRNPUL2 HNRNPA1 RPL36AL C19orf53 MAP3K12 HNRNPL GDI1 SAMD14 CRTC1 RNF26 MPI RPL24 AMN GMPPB BRK1 SETD1B ACTR2 DKK3 DOC2A HNRNPH3 PRKCSH TAF3 LDLRAD2 CNBP CYFIP1 TDP2 APOBEC3C TAF15 ORMDL2 MAP1S CHMP2A COX17 ACSBG1 ARL8A SMDT1 AP4S1 HARBI1 MRFAP1 NRDE2 HAS3 UBXN1 NSRP1 WDR73 PPP1R13B RBX1 SELENOK PLPBP ZNF852 GADD45GIP1 SEMA4D RING1 GPSM2 CCDC85C LENG1 PNN PCNP CTSO RPS21 SNF8 LONP2 GABARAP PCBP2 CHAMP1 PMFBP1 STX8 RPL35A MAP3K15 VASH1 GATAD2B WBP4 ARSG FANCA COG5 DOP1A POLR1G RNASEH2C HNRNPA0 COPS9 RPS7 TARDBP BANF1 KLLN SLC27A1 LSM6 PAIP2 ZNF235 MYG1 ARG2 XRRA1 NELFCD PPP3R1 RNF24 CTNNBL1 FAM184B CRTC2 ZNF132 UTP3 COG1 SERINC4 HIC1 GCNT7 MCTS1 FIS1 RAB7A
